Paper: PMC9493329
Source: Rummagene, which extracts columns of genes from supplementary tables. Genes are given as human symbols even where the study used another organism, and not in the table's order.

Column: Table_9.XLSX-Supplementary_Table_5-Supplementary_Table_5_Primers_used_in_this_study
Caption: 2–ΔΔCt method with internal control gene β-actin. The gene-specific RT-qPCR primers are listed in **Supplementary Table 9**  Click here for additional data file
Genes (12): MDH2, PEPC, ASS1, A4GALT, CS, NAGS, OTC, ASL, GLA, AGA, MMP12, FH

Column: Table_6.XLSX-sheet1-Supplementary_Table_6_Expressional_level_of_organic_acid_biosynthesis_and_catabolism_genes_during_wax_gourd_fruit_time-course_development
Caption: the organic acid KEGG pathway and compare the pathway associated genes (Figure 5 and **Supplementary Table 6**)  Click here for additional data file
Genes (7): PCK2, FH, A4GALT, PEPC, MDH2, CS, MMP12
